Gene lists read by software from the paper's tables and supplementary files (Rummagene). Names were converted to human gene symbols, whatever the organism studied; row order is not kept.

Genes (295): C1QC, CPA3, CLDN4, OLR1, CD7, COL5A2, MME, MPP1, RGS13, C19orf33, CLEC7A, NKG7, CD2, PFN2, NHERF2, CAPN3, SLC25A37, LST1, CYBB, DHRS9, AQP9, CSF3R, BTK, CDH5, MS4A1, FRMD3, PRAME, DMTN, FBN1, HCK, EFHD1, SLC18A2, MFAP4, BCL11A, CMTM2, GZMM, ITGA2B, F13A1, LTBP1, APOBEC3A, CDKN2D, CXCL12, SLA2, BNIP3, PTP4A3, TNFRSF10C, C5AR1, KRT1, EDN1, MPEG1, CYP4F3, STRADB, IGFBP6, MZB1, S100A9, UCHL1, ADH1B, DMKN, NQO1, SLC11A1, S100A8, SIDT1, NSG1, TNFRSF13C, CD3D, HYAL2, PCOLCE, MMRN2, SPIB, ADGRG3, PPP1R16A, RAC3, AQP1, FCN3, TNFRSF13B, SLCO2A1, IRF7, ADGRL4, EDNRB, GZMH, MCEMP1, TMEM154, LY9, H2BC11, PRF1, DERL3, FCER1A, PDGFRB, THBS2, MS4A2, GZMK, CDH1, F2RL3, MS4A7, KLRD1, MAOB, LY86, EPCAM, PTCRA, CTSW, C1R, TIGIT, CALCRL, SFTPB, DCN, PIGR, VWF, KRT17, TYRP1, CAVIN2, RAB25, RAMP2, CD79A, CD247, COL6A2, SLC39A4, ADAM28, CLEC10A, PTGS1, CLEC14A, CD22, FFAR2, MS4A6A, EGFL7, CD226, LIF, LTC4S, THY1, CD14, HGD, CD6, PTGS2, GPRC5A, DGAT2, CD19, CSTA, TRAT1, PLD4, CD3G, BGN, CD68, GATA2, LILRA4, SFTPD, HDC, P2RX1, ISLR, SELP, P2RX5, TSPAN13, HLA-DOB, CD79B, MYBL2, GDF15, TYMS, SNN, LDB2, IGSF6, C1S, MTURN, MNDA, IL2RB, FCRL5, FCRLA, HPGD, HES6, C16orf89, COL5A1, NCF2, BCL11B, TMEM100, KRTCAP3, PROK2, CA4, P2RY14, RGS18, ZAP70, KIT, SPI1, GALE, ESAM, CCDC80, MUC1, IL33R, PPBP, CXCR5, CXCR2, CD300E, FCGR2A, VNN2, CX3CL1, FBLN1, KLRB1, TPSB2, LUM, MARCO, GPM6B, TACSTD2, IGFBP5, COL6A1, PLAC9, CTSG, MALL, DNASE1L3, FCN1, MLANA, RNASE6, GMPR, POU2F2, PLP1, SH3BGRL2, AGR3, COL14A1, HEMGN, MAFB, PLAC8, IFI30, PTPRB, LILRB3, RAMP1, DPT, MMP25, NIBAN3, AKAP19, CD8A, MAP3K7CL, GZMA, CD8B, SMPD3, CEACAM6, GRAP2, BASP1, FPR1, AGR2, CD24, LCK, FXYD3, IL3RA, MGAM, CPNE5, RAB27B, H2AC6, IRF8, GAPT, CDKN2A, COL6A3, S100A1, FAM107A, CLDN5, IRF4, VPREB3, RAMP3, CLIC3, IL1R2, PTAFR, CD96, MS4A4A, VWA5A, S100A12, TCEA3, FLT1, SLC26A2, CSF2RB, TCL1A, SMIM5, CD3E, HPGDS, PLPP2, CLDN3, PRELP, MLPH, TPSAB1, SFRP2, GZMB, FCER2, BLK, KLF5, MMP2, S100A14, NOSTRIN, PMEL, GPR171, ALOX5, NAPSA, BTNL9, AIF1, LAMP5, BANK1, ADCYAP1, MXD1, POU2AF1, CXCR3, JCHAIN, ELF3, PAX5
Column: 41467_2024_49916_MOESM8_ESM.xlsx-Broad_Celltypes_DEG-Unnamed_4

Genes (281): LGALS3, VCAN, MMP9, APOC1, H2AZ1, PLAU, C1orf54, EPSTI1, CEBPD, CORO1A, IER3, CD209, PLD3, SDS, IFIT2, CCL2, TREM2, PRDM1, PLA2G7, SELENOP, CXCL2, FABP4, GM2A, STAT1, MS4A6A, RSAD2, TSC22D1, CPM, AREG, PNRC1, SPARC, ABCA1, VEGFA, IFITM1, PSAP, EMP1, CKS2, PLIN2, CD83, HLA-DQA1, HILPDA, CCL13, NR4A2, CXCL1, CTSD, DUSP4, CD163, TREM1, UBB, HSPA1A, DNAAF1, CD52, CRIP1, IFI44L, CD74, CKS1B, GBP5, NT5C3A, LPL, NUCKS1, NUPR1, IFI27, SLC40A1, TIMP3, GBP1, ATP6V0C, RALA, TUBB, LIPA, DHRS3, STMN1, IL1RN, HSPA5, CENPF, CD14, TMEM176A, CDK1, CTSZ, PCLAF, VAMP5, HERPUD1, TPI1, CH25H, MCEMP1, A2M, CCL20, H4C3, ACP5, CXCL3, C1QC, SLC2A3, GSN, TK1, BASP1, HLA-DQB1, ADM, CSTB, AIF1, CD93, TGFBI, CST3, MX1, SPP1, IFI30, F13A1, TYMP, NR4A3, HMGN2, LGALS1, TXN, CXCR4, TYMS, HAMP, IFIT3, TSPO, MX2, FBP1, HSPA6, IFIT1, S100A6, SGK1, MKI67, SAMSN1, FUCA1, HLA-DMB, CXCL9, ALOX5AP, CLEC10A, PLTP, ISG15, EGR2, ISG20, ZFAND5, H2AZ2, MMP7, SOCS3, GCHFR, C3, S100A9, SNRNP200, RNF144B, SLC25A37, TUBA1B, CLEC5A, BTG1, SERPINA1, ERO1A, RGS1, VSIR, UBR5, PNP, GAPDH, ALDH2, DNAJB1, STXBP2, LYVE1, LYPD2, HLA-DPB1, HSP90B1, HLA-DRB5, MGST3, PTTG1, GPNMB, HLA-A, RGS2, PPIF, JUNB, HSPH1, CYP1B1, NR4A1, IER2, CTSK, HLA-DRB1, CXCL11, CTSB, CTSL, TNF, TSPAN13, FCGR2B, ASAH1, PDLIM1, UBC, EGR1, NPL, LGMN, CALHM6, GAK, HK2, FABP5, LGALS2, DUSP2, LILRB5, CXCL10, RETN, EIF4A1, MARCO, FYB1, CCL22, GNS, FOSB, FN1, FCN1, ANGPTL4, FOLR2, GNAS, HLA-DPA1, CES1, NDRG1, TSFM, TNFAIP3, S100A8, HLA-DMA, HSPA8, RASSF4, LDHA, CD9, APOE, SLAMF9, COXFA4L3, MIF, FGL2, CCL8, CX3CR1, GPR34, CALM3, CCNB1, COTL1, IFI6, HSPB1, KPNA2, TNFSF10, UBE2C, SLC2A1, PPA1, IL1B, MGLL, CHI3L1, TMEM176B, S100A4, ZNF267, TIMP1, CFD, AKR1B1, SDC2, NUSAP1, TOP2A, SMC4, CD300E, CHIT1, GLIPR2, GLRX, CCL7, ICAM1, ZFP36, GPR183, ANPEP, CXCL8, IL4I1, RNASE1, EREG, PDK4, RGCC, ITGB2, HMGB2, APOBEC3A, STAB1, BNIP3, MAP3K8, C1QB, CD36, PLD4, FOS, G0S2, HMGB1, FLNA, MAF, RAN, LILRB4, IFITM3, RPSA, PTMA
Column: 41467_2024_49916_MOESM8_ESM.xlsx-Macrophages_DEG-Unnamed_4

Genes (140): PPP1R15A, NINJ1, HLX, S1PR4, PPIF, ITGAM, CCL20, DDX17, MS4A6A, PRAM1, SRC, HLA-DQA1, FUS, SLC2A3, ACSL1, MNDA, CD81, GGA1, TNFAIP2, ARHGEF40, IMP4, SIRPB2, OLR1, ARHGAP26, CYTIP, TGIF1, FN1, CSF1R, SFTPC, PFKFB3, TPPP3, CD300E, PEA15, AREG, SPIDR, EREG, CSF3R, CCND3, CXCL3, EIF3I, C3AR1, CREM, USP15, CD36, ATP5F1B, CD300A, NLRP3, FCGR3A, OAS1, CRISPLD2, STAT5B, PTPN6, TSEN34, FES, IL1A, IL1RN, PTGS2, HLA-DRA, ACP5, SELPLG, MGP, LYPD2, HMGN1, RPS26, CXCL16, ATG16L2, LRP1, MS4A7, FAM110A, RAB11FIP1, STAB1, BAZ2B, IER2, LMNA, STX4, ARHGAP18, P2RX7, IFITM3, HLA-DMA, IFITM2, NR4A2, IFIT2, IL1R2, HBEGF, SERPINB2, CLEC10A, CXCL8, HLA-DRB5, CXCL2, COXFA4L3, TRPV2, ICAM1, CDKN1A, G0S2, EGR1, TNFAIP3, CCR2, RPSA, RNF144B, GSN, JAML, XPO6, C1QB, MYO1F, PLAUR, TIMP1, CTSC, PTP4A2, MGST1, AGPAT2, HLA-DPB1, HSP90AB1, IL1B, NFKBIA, TUBA1A, ZBTB16, SOD2, CREBL2, CD74, GAS7, NLRP1, MARCO, ACTB, HLA-DMB, TMEM71, LYZ, SUB1, NAAA, ATP5F1A, TSC22D3, HLA-DPA1, LRRC25, GPR183, PDE4B, FABP4, LUC7L3, AHNAK, CCNDBP1, THBS1, HSPA6
Column: 41467_2024_49916_MOESM8_ESM.xlsx-Monocytes_DEG-Unnamed_4

Genes (227): LPCAT2, CYB5R3, ZFP36, ID2, GPR183, SERPINF1, HLA-DQA2, RNH1, ERICH1, CCR7, IL7R, HLA-DOB, HBEGF, EPB41L2, TAMALIN, CEBPD, ZNF331, ACTG1, SRGN, CD207, PTPN1, G0S2, CADM1, CFP, SYNGR2, S100B, FUCA1, MX1, SCRN1, SHTN1, CD14, CD1D, S100A9, CANX, CD163, AREG, INSIG1, SYK, VSIG4, C1orf54, C1QC, GON4L, MMP7, CDKN1A, UBA1, SULF2, ASB2, ADA2, SMIM12, MAP3K3, ARL4C, LST1, SLCO2B1, CLEC9A, NGDN, IL10RA, SLA, NR4A1, CXCL10, SNX17, GBP1, CEBPB, JUNB, PDK4, SELENOK, FSCN1, WASHC3, ST3GAL1, GBP4, PHACTR1, BIRC3, IFITM2, GBP2, NFKBIZ, CD1E, CST3, ELOA, XCR1, VMO1, FCGR3A, MSR1, TGFBI, CXCL8, ATF5, KCTD12, CAMK2D, TNFAIP3, ZFP36L2, CREM, TPM3, IFI27, EBI3, APOE, CXCL14, RGS2, OSGEP, ARHGDIB, IL1B, RUBCNL, HAVCR2, SGK1, TNFSF10, IL1R2, TUBA1C, SH3KBP1, GYG1, HSPH1, LY6E, C1orf21, LTB, PTGS1, RAB7B, C1QB, CD1A, BCL2A1, UBD, CLEC5A, LYZ, FIG4, FCER1A, HCST, IDO1, FCN1, BCL6, F13A1, CTSS, SERPINB6, FTL, ADAP2, CPNE3, LAMP3, MGAT1, TRAF1, CXCL9, GRSF1, PLEK, LY75, IGSF6, EPSTI1, CYRIA, CCND1, ITGAE, SPP1, C1QA, EEF1G, EIF4G2, CD1C, CCL17, PABPC4, TGOLN2, IFI44L, MNDA, SEC31A, KRT8, CAP1, FOS, TNFAIP2, CD68, LGALS2, GBP5, ZNF106, HLA-DQB2, S100A8, HIF1A, TNFRSF11B, IRF8, CXCL11, SAMD9L, NR4A2, MDK, FTH1, HERPUD1, PPP6R1, FOSL2, TMBIM6, EMP1, TAP1, PYCARD, VCAN, AIF1, IL32, CCL22, SAMSN1, CAPG, TRAFD1, CLEC10A, CLDN1, VEGFA, KLF6, KRT18, PPP2R2A, ADAM8, NR4A3, ANKRD22, GATM, HSPD1, JAML, H6PD, ANTXR2, MARCKSL1, ALOX5AP, PLK3, MGLL, WFDC2, IDH2, BLVRA, MS4A6A, MAP3K8, NOSIP, WARS1, M6PR, IL4I1, AKR1B1, PLAUR, CCL19, NUB1, RGS1, SOD2, KIF2A, CCL2, C2orf68, SNX3, IFIT3, TXN, HSP90AA1, S100A4, ATP6V0B
Column: 41467_2024_49916_MOESM8_ESM.xlsx-DCs_DEG-Unnamed_4

Genes (26): TFEB, SOCS3, NOS1, NOS2, JUN, IL12B, IL12A, STAT3, IL1B, STAT1, CXCL9, ROS1, IL23A, CD86, NFKB1, TLR2, CSF2, TLR4, CXCL10, IL1R1, IL1A, SLC2A1, TNF, IL6, CXCL11, FCGR1A
Column: 41467_2024_49916_MOESM11_ESM.xlsx-M1_signature-Unnamed_1

Genes (48): CD274, PDGFB, FCGR2A, MAFB, TGFB3, AXL, CD163, MMP14, ARG1, MARCO, TGFB2, PDCD1LG2, IL1R2, CD36, CHI3L1, IL13, SELENOP, TEK, CCL24, MMP9, MMP19, CCL17, STAT6, PDCD1, SIRPA, PDGFA, VEGFC, LILRB1, SOCS1, IL4, MSR1, S100A9, VEGFA, IDO2, IL4R, IL1RN, EGF, IL10, SIGLEC10, LILRB2, TREM1, VTCN1, STAB1, TREM2, VEGFB, CCL13, VEGFD, TGFB1
Column: 41467_2024_49916_MOESM11_ESM.xlsx-M2_signature-Unnamed_1

Genes (63): SEMA4D, HLA-A, HLA-F, THBS1, NAMPT, PECAM1, COL1A1, FASLG, HMGB2, AIMP1, GZMB, ALOX5AP, ADAM17, HSP90B1, APOE, NMB, ANXA1, ITGB2, XCL1, VCAM1, CCL20, ICAM1, CALM1, IL16, HMGB1, IFNG, CD320, TNFSF13B, ITGA4, RTN4, CXCL3, ITGB1, CALR, FN1, PSAP, ICAM3, CXCL2, CD58, HLA-DRA, PTPRC, HLA-E, XCL2, TNF, SPP1, INHBA, TNFSF12, ARF1, GRN, CD2, SELL, TIMP1, GSTP1, TGFB1, LGALS3, RPS19, MIF, CD99, HLA-DMA, CD86, CXCL16, LRPAP1, LTB, CXCL13
Column: 41467_2024_49916_MOESM12_ESM.xlsx-MacAlv-like_vs_lymphocytes-Unnamed_2

Genes (69): VCAM1, SELPLG, AGTRAP, PLAUR, TNFRSF25, CD99, IL7R, CD2, ITGAL, PTAFR, S1PR4, SPN, C5AR1, IFNGR1, ITGB7, FPR3, CXCR6, RACK1, ENG, KLRC2, CXCR3, TFRC, PTPN6, TGFBR2, F2R, ICAM1, CD46, DAB2, CD28, CLEC7A, ANXA6, PTK2B, FPR1, ALOX5, ITGB2, TNFRSF1B, S1PR5, TNFRSF14, RPSA, CD4, IGF2R, ITGB1, PDCD1, FAS, CTLA4, C3AR1, PTPRC, TGFBR3, CD74, GPR65, CCR7, CD44, FPR2, ITGA4, CD6, FCGR1A, FCGR2A, CD151, IFNGR2, CXCR4, SORT1, CD47, TNFRSF1A, LRP1, P2RY10, KLRD1, LY96, CD8A, SORL1
Column: 41467_2024_49916_MOESM12_ESM.xlsx-MacAlv-like_vs_lymphocytes-Unnamed_3

Genes (71): LRPAP1, APOA1, VEGFA, MDK, CXCL2, HEBP1, CALM1, DSG2, HLA-DRA, GRN, HLA-A, SAA1, TIMP1, ARF1, APOE, VTN, PTPRF, NMB, HAS2, APP, TF, LGALS3, COL2A1, HMGB1, CALR, TTR, CXCL10, LAMC2, CD99, HSP90B1, CDH1, CALM3, AGT, HMGB2, IGF2, ADAM17, HLA-E, TGFB1, NTS, ITGB1, COL1A1, TFPI, ANXA1, SERPINE2, MIF, PECAM1, AGRN, CALM2, SERPINA1, THBS1, HSPG2, CCL20, TNFSF12, FN1, A2M, CXCL3, GSTP1, PTPRC, NAMPT, FGA, RTN4, C3, CD320, CXCL16, RPS19, SERPING1, TNFSF13B, AIMP1, NPW, OCLN, SPP1
Column: 41467_2024_49916_MOESM12_ESM.xlsx-MacAlv-like_vs_malignant_cells-Unnamed_2

Genes (63): ERBB3, C5AR1, ITGB2, TNFRSF1A, LRP1, EPHB4, SORT1, C3AR1, IGF2R, ITGA2, TNFRSF14, DAB2, CD151, LY96, RPSA, ITGB1, ATP6AP2, CDH1, EDNRB, PLXNB2, VTN, MSR1, PLAUR, CDH17, IL7R, FPR2, CD74, CD44, RRBP1, SCARB1, FPR3, AXL, TFRC, SELENOS, CD4, PTAFR, DERL1, CXCR4, SDC4, MET, CD99, SDC1, ANPEP, SDC2, CD47, FCGR2A, ITGA3, AGTRAP, MYLK, ANXA6, INSR, ALOX5, ITGB4, DSG2, FPR1, CD46, RACK1, PTPRF, GPR65, TGFBR2, ENG, ITGA6, TNFRSF12A
Column: 41467_2024_49916_MOESM12_ESM.xlsx-MacAlv-like_vs_malignant_cells-Unnamed_3

Genes (56): ANXA1, LGALS3, RPS19, ADAM17, PTPRC, SEMA4D, ADM, ICAM3, ITGAL, GSTP1, CXCL3, HBEGF, HMGB1, CALR, TNF, CXCL16, IFNG, GRN, VCAM1, ITGB2, NAMPT, CXCL13, VEGFA, LRPAP1, TGFB1, ALOX5AP, CD6, ARF1, CD86, SPP1, MIF, APOE, CD99, ITGB1, CD40LG, TNFSF13B, CALM1, AREG, ICAM1, HLA-A, LTB, HLA-DRA, CCL20, HLA-DMA, CXCL2, COL1A1, ITGA4, THBS1, ALCAM, RTN4, HMGB2, CD2, FN1, PSAP, HLA-E, HSP90B1
Column: 41467_2024_49916_MOESM12_ESM.xlsx-Mac_Angio_vs_lymphocytes-Unnamed_2

Genes (75): FAS, FCN1, S1PR4, CD28, CD36, ANXA6, PTGDR, TGFBR2, ITGA4, CD74, PTPN6, RACK1, SORL1, FCGR2B, S1PR5, IL7R, AGTRAP, ITGB2, KLRD1, CD151, IL2RA, PTK2B, TNFRSF1B, CD8A, LY96, TNFRSF1A, ICAM1, ENG, IFNGR1, TLR2, FPR1, CTLA4, VCAM1, TNFRSF14, ALOX5, CD6, KLRC2, CD47, C3AR1, CXCR3, ITGB7, PTGER4, CD4, LRP1, F2R, CD46, FPR3, CXCR6, PTPRC, ITGAL, CLEC7A, SPN, PLAUR, PTGER2, CD44, PDCD1, ITGA5, TFRC, CCR7, ITGB1, ITGAM, RPSA, CD2, FCGR2A, SDC4, CD99, IL2RG, C5AR1, ITGAX, DAB2, CCR1, SDC2, ALCAM, CXCR4, IFNGR2
Column: 41467_2024_49916_MOESM12_ESM.xlsx-Mac_Angio_vs_lymphocytes-Unnamed_3

Genes (68): TFPI, MIF, CXCL3, HLA-E, LAMC2, VEGFA, RPS19, SERPING1, AIMP1, CALM1, CCL20, HLA-DRA, LRPAP1, SAA1, CALR, NAMPT, ARF1, AREG, PTPRC, CD99, C3, CALM2, AGT, SPP1, RTN4, SERPINA1, NPW, APOE, HSPG2, ADAM17, LGALS3, TF, TGFB1, ANXA1, EREG, VTN, GRN, FN1, THBS1, CXCL16, CXCL2, CALM3, ITGB1, HMGB2, APOA1, CDH1, CCL2, COL1A1, DSG2, TNFSF13B, SERPINE2, AGRN, HBEGF, CXCL10, HEBP1, PTPRF, ADM, FGA, MDK, CFH, HSP90B1, APP, HAS2, HMGB1, GSTP1, A2M, COL2A1, HLA-A
Column: 41467_2024_49916_MOESM12_ESM.xlsx-Mac_Angio_vs_malignant_cells-Unnamed_2

Genes (65): SDC2, TLR2, VTN, ITGAX, ITGA5, TNFRSF1B, PLXNB2, ICAM1, CD46, CD44, PLAUR, SDC4, FPR3, CXCR4, RAMP1, CLEC7A, ANPEP, ALOX5, ANXA6, EDNRB, SCARB1, CD151, LRP1, PTPRF, MSR1, INSR, FOLR1, ERBB3, RPSA, ITGA2, ATP6AP2, RACK1, C3AR1, TNFRSF1A, ITGB2, DSG2, FPR1, ABCA1, FCGR2B, ITGA3, ITGB1, C5AR1, SDC1, ENG, ITGB4, CD99, MYLK, CD74, CDH1, TNFRSF14, AGTRAP, DAB2, ITGA6, MET, CDH17, LY96, CCR1, CD36, ITGAM, NCSTN, CD47, AXL, FCGR2A, TFRC, EPHB4
Column: 41467_2024_49916_MOESM12_ESM.xlsx-Mac_Angio_vs_malignant_cells-Unnamed_3

Genes (60): MIF, IFNG, ALOX5AP, ARF1, NMB, MMP9, ITGB2, HLA-E, PTPRC, LTB, SELL, GSTP1, TGFB1, HBEGF, LRPAP1, NAMPT, AIMP1, CXCL16, CD99, CXCL13, ICAM3, ITGA4, ITGB1, CD2, ICAM1, GRN, TNF, CALR, LGALS3, VEGFA, INHBA, VCAM1, TNFSF13B, HLA-DMA, COL1A1, IL16, A2M, AREG, RPS19, HMGB1, CD86, ALCAM, SPP1, HLA-DRA, ITGAL, CXCL3, BTLA, ANXA1, CD6, CXCL2, APP, APOE, RTN4, ADM, CCL20, FN1, HLA-A, HSP90B1, CALM1, HMGB2
Column: 41467_2024_49916_MOESM12_ESM.xlsx-Mac_Hypo_vs_lymphocytes-Unnamed_2

Genes (73): S1PR4, ANXA6, P2RY10, ITGAX, SDC2, ITGB1, SPN, IFNGR2, IL7R, CD44, ITGB2, CLEC7A, IFNAR1, IFNGR1, CCR1, GPR65, C5AR1, ITGAL, PLAUR, KLRD1, S1PR5, AGTRAP, TNFRSF1A, CD4, ITGAM, CD8A, CXCR6, IL2RA, ALOX5, CD6, PTPRC, CXCR4, RPSA, PTGDR, PTGER4, TFRC, DAB2, FCGR2A, CD46, TNFRSF1B, FPR3, TGFBR2, SORL1, RACK1, ALCAM, LY96, CTLA4, ITGA4, FCN1, FAS, CCR7, CXCR3, IL2RG, ICAM1, PTGER2, CD151, PTK2B, CD28, VCAM1, NRP1, F2R, TGFBR3, TNFRSF14, CD47, CD2, CD74, TLR2, ITGB7, CD99, C3AR1, KLRC2, FCGR2B, PDCD1
Column: 41467_2024_49916_MOESM12_ESM.xlsx-Mac_Hypo_vs_lymphocytes-Unnamed_3

Genes (63): NAMPT, CALM2, CALR, C3, COL2A1, MMP9, LGALS3, CALM1, ITGB1, SPP1, HLA-E, APP, HSP90B1, NPW, AIMP1, FGA, TTR, HMGB2, SEMA3C, GRN, DSG2, APOA1, CD99, MIF, VEGFA, PTPRC, HEBP1, VTN, ANXA1, PTPRF, HAMP, CFH, SERPINA1, LAMC2, RTN4, HLA-DRA, ARF1, TNFSF13B, CXCL10, AGT, NMB, HMGB1, TF, HAS2, ADM, SAA1, CXCL16, HLA-DMA, CXCL3, RPS19, CDH1, CCL2, CCL20, CALM3, HLA-A, COL1A1, A2M, FN1, AREG, APOE, HBEGF, CXCL2, GSTP1
Column: 41467_2024_49916_MOESM12_ESM.xlsx-Mac_Hypo_vs_malignant_cells-Unnamed_2

Genes (67): ITGB1, ITGAX, ITGA6, ITGA3, INSR, LY96, FCGR2A, NRP1, RPSA, ATP6AP2, ITGB4, CD151, NRP2, TNFRSF1A, EDNRB, ITGA2, ITGB2, RAMP1, VTN, AGTRAP, IL7R, SDC1, FPR3, MYLK, RACK1, ALOX5, CD46, ERBB3, CD44, CD74, FOLR1, CD47, TLR2, PTPRF, CD99, AXL, SDC4, C5AR1, ANXA6, PLAUR, ANPEP, SLC40A1, PLXNB2, TNFRSF1B, ITGAM, MSR1, ICAM1, EPHB4, TFRC, SDC2, CCR1, MET, DAB2, CDH17, CXCR4, ABCA1, TNFRSF14, C3AR1, NCSTN, CDH1, PTPRC, RRBP1, FCGR2B, DSG2, CD4, CLEC7A, SCARB1
Column: 41467_2024_49916_MOESM12_ESM.xlsx-Mac_Hypo_vs_malignant_cells-Unnamed_3

Genes (58): FN1, FASLG, LRPAP1, ITGB1, CXCL9, HMGB1, SELL, ITGAL, AREG, CXCL2, HLA-A, HLA-DRA, CCL7, HMGB2, ADM, HLA-DMA, AIMP1, HBEGF, CXCL3, LGALS3, HLA-E, CCL20, ITGA4, PTPRC, GSTP1, CXCL11, HLA-F, ITGB2, SPP1, HSP90B1, IFNG, TNF, TNFSF13B, RTN4, CXCL13, ICAM1, CALM1, LTB, ANXA1, COL1A1, RPS19, CXCL16, ICAM3, MIF, A2M, CD99, CD2, NAMPT, CD86, APOE, VEGFA, CXCL10, ARF1, IL16, GRN, CALR, VCAM1, TGFB1
Column: 41467_2024_49916_MOESM12_ESM.xlsx-Mac_IFN_vs_lymphocytes-Unnamed_2

Genes (64): PTGER4, FPR1, ITGA4, FPR3, SPN, TNFRSF1B, CCR7, TLR2, ICAM1, FCGR2B, TNFRSF14, CCR1, CD74, RPSA, S1PR5, PLAUR, ITGB1, DAB2, CD44, PDCD1, FCGR1A, CLEC7A, FCGR2A, CTLA4, IFNAR1, FAS, PTPRC, ITGAX, CXCR6, CD8A, PTGDR, ITGB7, SORL1, VCAM1, LY96, C5AR1, PTK2B, PTGER2, KLRD1, TGFBR2, RACK1, FCN1, KLRC2, TFRC, RRBP1, CD4, ANXA6, ITGB2, CD2, S1PR4, IL2RG, IL7R, CD6, CD47, ITGAL, IFNGR2, CXCR4, IL2RA, CXCR3, C3AR1, CD99, TNFRSF1A, IFNGR1, CD28
Column: 41467_2024_49916_MOESM12_ESM.xlsx-Mac_IFN_vs_lymphocytes-Unnamed_3

Genes (58): CXCL16, NPW, CXCL2, CXCL3, GSTP1, LGALS3, CALR, HLA-DMA, SPP1, HBEGF, HSP90B1, HLA-DRA, APOA1, ANXA1, AREG, CD99, CXCL10, CALM1, FGA, SAA1, ADM, COL2A1, CALM3, HLA-E, CCL2, ITGB1, FN1, TNFSF13B, HMGB2, SERPINA1, HEBP1, TF, RPS19, A2M, NAMPT, MIF, VTN, CCL20, APP, AIMP1, HMGB1, HAMP, HAS2, CALM2, CXCL11, APOE, TGFB1, ARF1, RTN4, CXCL9, AGT, VEGFA, GRN, PTPRC, HLA-A, C3, COL1A1, DSG2
Column: 41467_2024_49916_MOESM12_ESM.xlsx-Mac_IFN_vs_malignant_cells-Unnamed_2

Genes (59): RPSA, MYLK, CD74, TFRC, MSR1, ATP6AP2, CCR1, SDC2, EDNRB, RACK1, CLEC7A, CDH17, FPR3, CDH1, ITGAX, INSR, ANXA6, VTN, PTPRC, MET, SDC1, ITGA2, RAMP1, CD151, NCSTN, DAB2, FCGR2A, PLXNB2, SDC4, SLC40A1, RRBP1, CD99, FOLR1, PTPRF, FCGR2B, EPHB4, ITGB2, ITGA3, CXCR4, ITGB4, ABCA1, C3AR1, LY96, ITGB1, TNFRSF1B, TNFRSF1A, CD4, ERBB3, PLAUR, C5AR1, FPR1, ITGA6, CD44, CD47, ICAM1, DSG2, TNFRSF14, SCARB1, TLR2
Column: 41467_2024_49916_MOESM12_ESM.xlsx-Mac_IFN_vs_malignant_cells-Unnamed_3

Paper: PMC11228020 (part 1 of 2)
